Paper: PMC10311417
Source: Rummagene, which extracts columns of genes from supplementary tables. Genes are given as human symbols even where the study used another organism, and not in the table's order.

Column: fonc-13-1135836.pdf-2-Gene_symbol
Genes (13): MMP1, AKAP12, GAPDH, CCN2, VIM, LDHB, ESR1, NEFH, PLS3, TCEAL2, FXYD3, ABCB1, CNN3

Column: fonc-13-1135836.pdf-8-Data_Set
Genes (5): AKAP12, LDHB, ABCB1, PLS3, CCN2

Column: fonc-13-1135836.pdf-8-Name
Genes (6): TCEAL2, LDHB, VIM, CNN3, NEFH, MMP1

Column: DataSheet_1.xlsx-DEGs_in_GSE76540-Gene_symbol
Caption: expression > 2 and an FDR-corrected P-value cutoff of 0.05 ( Table 1 ; **Supplementary Data 1**)  The complete list of all differentially expressed genes (DEGs) in GSE76540 and GSE24460, as determined by contrasting the MCF-7/ADR and MCF-7 cell lines. Statistically significant expression was defined as having a LogFC > 1 and an adjusted P-value cutoff of 0.05  Click here for additional data file
Genes (2110): ZSWIM5, GJC1, SESTD1, SLC9D1, GPC5, SNUPN, GDPD5, TMEM139, ADAM9, NIPSNAP3A, KRT7, LRP11, NHSL1, F11R, TRABD2A, SFXN2, FBXL17, SLC39A6, CELF2, DUSP1, SOX9, ZNF583, CARD16, MBOAT1, CYB5R2, ABCB1, IDS, DHCR7, SEMA3C, BMP2K, IDH2, IL18, KCNH2, TMEM64, F2R, KLB, MPZL2, EPB41L5, GADD45G, MPRIP, DCAF12L2, HOXB2, BRAF, ZNF462, FZD1, REXO2, HBEGF, CYB561, MOCOS, RHOD, FOXD3, TBC1D30, STXBP6, CTSD, ANKRD1, CBX5, MUCL1, PITX2, HBQ1, SEMA3D, SPTSSB, BUB3, RBMS2, TRAPPC6A, TFF3, IGFBP6, ZNF704, EPHB4, TMEM229B, ELAPOR1, ADPRHL1, EID3, STC2, FOXF2, ARHGAP36, MCF2L2, IL13RA2, ZNF426, CNTLN, HLA-B, PLEKHG4, TRIM5, GRB14, M1AP, PDE6B, LLGL2, CDC42SE1, CHRDL1, PAX6, LYRM4, TSHZ1, LAYN, PTGER1, BHLHE40, CCL20, MAEA, FIS1, ANKEF1, CFAP20DC, CRYAB, GPR85, EMP3, SLCO5A1, HS3ST3B1, TUBD1, PLCL2, ADIRF, HS6ST2, KICS2, ZNF320, S1PR3, PTGFRN, CKAP2L, ICAM2, SYT17, LIMS1, ZNF469, ETV1, SC5D, EVA1A, AXL, ZNF362, ZNF518B, GLT8D2, ASB13, ZNF597, NPW, ADAMTSL4, FREM2, ZNF264, FRMD4A, PIK3R1, MALL, HOXB4, PTPRK, NABP1, MYEOV, DHTKD1, ILDR1, SELPLG, APH1A, STYXL1, NAV1, SHISA8, SPATA17, KAZALD1, NNMT, LOXL2, TBC1D4, EGLN1, TMEM101, TGFB1I1, AVL9, ATRNL1, FAM120C, TMEM74, PROCR, ADCY1, GNB2, MPZL3, KCNJ2, PCBD2, DNAJC22, RNF145, CHST2, MGMT, GLUL, SOWAHC, EPPK1, IL12RB2, B4GALT6, ID2, C1GALT1C1L, CLDN3, PIAS3, CCR10, LPAR3, GDPD1, ZNF521, ALOX15, ALDH2, UBE2W, KRT23, TBX2, APH1B, SLC18B1, LHFPL6, MEIOC, PIP4K2A, RAI14, PCDH7, ARHGAP4, ABCG1, SLITRK6, CMTM3, GATA3, TWIST2, IDH1, ATXN1, FLVCR2, VIPR2, ABCC9, TNFSF13, GNG12, CACNA1D, SAMD9, HS6ST3, CLIC4, GALNT6, TMEM40, RASAL2, YOD1, CFAP300, SH3TC2, TSPAN13, CYLD, PCDHB7, TYSND1, PDK4, DHRS2, BTG1, OLFM1, ELAVL2, TLE4, POPDC3, TRIM47, ARSD, DPH3, ACADSB, MTHFD2L, IFI35, ZNF431, CORO1C, ALS2CL, TNS1, FLRT3, REC8, CCDC8, PSMB9, SH3BP5, APBB1IP, GRHL3, ABHD17C, CDA, CBFA2T3, TMEM45A, RIMS2, DAAM1, GSN, SMURF2, CLGN, SYDE1, OSBPL3, CA4, ASNS, FERMT1, CREG2, ADGRE1, ZNF703, PLCE1, PRKCQ, METRNL, ST8SIA1, BNC2, GAD1, RBM23, EFEMP2, SRPX, COBLL1, GNE, SGTB, WWOX, KCNS1, ZNF503, ZNF630, CD83, DNAJC12, BTN3A1, ZNF804A, BACH1, RIOK3, FOXF1, JCAD, ARL13B, HSPA4L, NT5E, KLHL9, RPRM, TPTE, ANKRD13A, SERPINB7, BBS7, MARCHF4, MECOM, NEK1, JUP, DMP1, PPP1R3C, CAVIN1, CDC42BPG, KIRREL1, AOX1, GALNT12, SNPH, FGD6, NEFH, PPP1R35, TSPO, BAG4, CHRNA3, HOXA1, IKZF2, IL6ST, MPV17L, GULP1, HCFC1R1, NCF2, ECHDC2, NDFIP2, ATP2C1, SMKR1, TGM1, SYTL5, LURAP1L, ERAP2, LUM, SH3RF3, NOVA1, CTHRC1, DESI2, APOC1, MAPT, SH3GL2, NADSYN1, EPCAM, HLA-F, SACS, PSMC2, STC1, DACH1, ITM2C, SQLE, MAL2, DNER, ST14, DUSP5, TRIM33, DOLK, RBKS, ITGAM, TMEM47, ZBTB20, ASS1, SNCA, SIPA1, MLYCD, NPAS2, MMP24, WNT7B, EXT1, IFIT2, PGBD1, CRB3, MTUS1, STAG3, IRF2BPL, SEPTIN6, CUX1, FUT1, LTBP1, ELOVL7, MAP1B, CEACAM6, SPART, LBP, KCNA7, COL6A1, ZNF430, TSPAN10, AKT3, GNAL, CXCL2, MAFF, FBN2, ZDBF2, FAM171A1, CAPN10, GNAS, GABRA5, TLE1, DLC1, NIBAN1, NID1, MYBBP1A, NPNT, CARD6, SRSF11, CDYL2, B2M, PIR, L3HYPDH, IGSF5, P2RY2, CSRP2, PLCB1, CDH1, ABL2, PIGX, ESRP1, LZTS1, TBC1D9, ARHGAP26, RETNLB, HMGA2, MACC1, CDH3, CPED1, SEC14L1, BTN3A3, SYTL3, CDK6, STEAP2, MAGEE1, SMARCA1, PALM2AKAP2, ALKBH8, AP1S2, MSANTD4, SPATA18, COG7, SOX3, KIAA1328, RAI1, MMD, TP53I3, RBMS1, RNASET2, NSMAF, ADTRP, FOXD1, HSBP1, MSX2, H2BC5, STRBP, SERPINB8, CALHM3, PEX11A, HIP1, ZFPM2, MYH14, OVGP1, PCNX4, ZNF844, PLEKHS1, BRIP1, DENND2D, TLCD5, ITGBL1, PCED1A, WNT5A, VPS35L, LAMB3, HSPB2, ANKRD13D, PTPRR, RNF217, KBTBD7, C6orf132, SEZ6, CALML5, CDH2, PDLIM2, NAV2, GAS6, CRIP2, MYO5C, PRSS35, EPHA1, TNNC1, IER5L, PLXNB1, PDGFC, TLE3, CAMK2D, LAMB1, FBP1, FAM216A, TM7SF3, SLC66A3, SERPINE2, SAMHD1, RCAN2, HTRA1, CRABP1, MROH2A, C1orf210, MLLT11, MELTF, GALC, UQCC1, RAB27B, ZNF347, ZBTB42, XBP1, MYO7A, PLS3, CAPSL, ELF3, ARMC10, ROBO3, TNFRSF10D, ST3GAL5, PPM1E, TUBB2B, ODF2L, DPYSL3, BNC1, PPP1R3D, GCNT2, HEATR1, SETDB1, GDF3, CYFIP2, FOXRED2, ZPLD1, RGS20, AKR1C1, TENT5C, ZNF652, CD276, STX17, KRCC1, PELI1, LDLRAD4, PNMA6A, CLCNKB, TRIM55, NUP188, GPX2, TPBG, ZNF789, UGT8, TNFRSF11B, PKP1, CFAP251, HOXB3, ARNT2, LNX1, BANK1, AGA, H2AC14, TRAFD1, GPANK1, ITM2A, RASEF, TMEM231, IRX3, TSTD1, C1orf21, PKN3, VSIR, ENG, IGFBP7, MPHOSPH8, PEX7, RASGRF1, DYNLT2B, APPBP2, TMEM74B, CFAP70, HLA-DMA, ARHGAP32, SOX4, P2RX5, LACC1, DCXR, ITGA4, MAGEL2, ADGRL2, ZFP82, RIPPLY3, IFIT3, TRAF5, NQO1, LFNG, ASMTL, TSPAN15, VSTM1, NID2, EEF1A1, PRDM6, ITGB4, PDGFD, ASPH, TFPI, FOXA1, CSF2RA, ELOVL4, IFI44, SLC16A10, NEBL, ANTXR2, TTC9, NBEA, MACROD2, SLC39A14, AGR3, AKR1C3, SGMS2, GRIK2, MUC1, PDXK, CXCL12, CPEB1, ELL2, MAFB, KYNU, NMU, TRIM7, ABCB4, CDC42EP5, GNA14, RNF213, CATSPERZ, ID4, LARGE1, RAB31, LARP6, ALDH6A1, GSE1, COL4A1, TRIM9, HMGA1, PCDHGA3, CXXC5, GSTP1, ZNF608, RHOU, BEND4, TP53I11, RBM48, CYP2C18, PPP1R16B, TC2N, GLMN, MGA, SERPINA3, EVI5, ITGB8, GPX8, HOXD10, SOBP, DUSP7, CLDN4, TOX, IGFBP2, AMIGO2, BCAS4, GPD2, NOL4, TTC39A, TACSTD2, MYO10, C6orf141, SLFN11, MARK1, PIGM, UAP1, ELK3, MBIP, CCDC138, FANK1, PIK3C2B, PRSS21, SCN4B, OXTR, NLRP2, SCNN1A, PKIA, ZNF529, TMC4, PYCARD, PROS1, SUGT1, RAP1GAP2, MTCL1, ATP8B3, CRISPLD2, IGFN1, CYP1B1, PALS1, ANXA9, BLVRB, CCK, HSD17B14, PLCH1, IGFBP3, ZNF354C, TWIST1, GSG1, IL11RA, LAMC3, ZNF736, ACSM3, SACK1A, ZNF595, TMOD2, GPR157, PPP1R1C, TCEA2, POU4F1, UNC5A, RGS7BP, SYPL1, ZCCHC2, RSPH1, FEZ2, ADAT1, EMILIN2, TM4SF1, APBA2, EPHA7, SULF2, TMPRSS2, TRHDE, SDC3, GALNT7, PER2, THSD7A, BCL11A, SCUBE2, CELSR2, ARK2C, CRIM1, PRNP, NCR3LG1, RNF150, IFFO1, HSPB8, PTH2R, TMEM158, SMU1, HNF1B, PPM1L, CELSR1, CNRIP1, CILP2, ANO5, DYNC2H1, AASS, MYPN, SOX11, NPHP1, CNN1, SLC35F5, PRSS23, HHIP, CABYR, CRACD, DMAC1, TRIM56, KCNJ15, OSBPL11, CRIP1, RHBG, GLRA3, ISOC1, SLC36A4, NINJ1, SERPINF2, PCDHGA4, CDIP1, SPESP1, KDM4D, HOXB13, BDNF, GBP3, GPR17, STOX1, CCN1, ABCB9, KLHDC10, UGDH, FXYD5, CLDN11, ST6GAL1, VIRMA, RALGAPA2, ZNF883, SMOC2, DR1, CHCHD5, EBI3, DPY19L2, ABCG2, MRI1, SYK, RAB25, SIPA1L2, PLAGL1, BCAR3, SLC25A18, MRAS, NARF, METTL21A, FOXL1, LINGO1, ATP10D, HLA-DRB4, CPT1A, IGFBP5, SORT1, DENND5B, P2RX7, MIPOL1, IKBIP, TAP2, IRX5, PIK3AP1, PCDHB3, PSG9, ARPC1B, MEIS1, FKBP14, SIDT1, CMC2, CALHM6, TMEM200B, SDR42E1, GJA5, PGAP4, CDC50B, PKIB, GSDME, RFTN1, PTPRB, GFRA1, RHOJ, ADM5, TMEM117, PCM1, EFHD1, TENM3, GOLT1A, EGR2, RILP, SLC7A2, OSGIN2, ZNF395, BEX2, NETO2, ANKRD36, GOLGA8N, CDKL2, ZNF750, TEF, TCF4, RHBDL2, RAB26, ETS1, NECAB1, CBR3, DNAJC27, GAP43, SLC27A3, TMEM187, TACR2, TP53INP2, ARL4D, CHDH, COL18A1, PARP10, MAPKAPK2, NAP1L2, ARL6, BAMBI, MYB, CARD19, LY6K, SEMA3F, OSGIN1, TIAM2, COX7A1, CTSH, KRTCAP3, IL32, AQP3, TFCP2, FAM110C, BSPRY, PNMA8A, HILPDA, EPS8L1, PHF2, ANK2, SAV1, DOK7, INSIG1, ADGRG1, TMED5, VIPR1, HSPG2, RBMS3, KLHL7, KRT222, FGFR2, TFF1, H2AJ, CTNND2, NECTIN3, FAM107B, HLA-DRB1, FZD5, DKK3, ALDH1A3, SAMD4A, LXN, PABIR2, ZNF300, KISS1, LMO4, ZNF71, SPINT1, SYTL2, SLC37A1, SDCCAG8, SERTAD2, FAM167A, ZDHHC12, CXCL3, PXDN, PCDHB16, G0S2, CYBRD1, TRIML2, DPYD, PDLIM4, HLA-DPA1, CAND2, ENOSF1, SRD5A1, ZFP64, SH3YL1, RFLNB, LAMA1, LYPD6, GLRX, RBM7, AIFM2, RTN1, SLC16A14, MROH1, FBXW7, P2RY6, COBL, KCNA3, CTCFL, ASCL2, IGF1R, CHSY3, DOCK3, CYTH3, ANXA4, HOXC4, CTPS2, TIRAP, KDF1, XDH, IPO7, ZNF215, EPHB1, SDC2, WDR59, GNAO1, SLC35F3, ULK2, PLAUR, PBX1, BATF, EGR3, FAM120A, EPHA4, DCTD, LRRC2, PCP4, GRAMD2B, CD70, ENHO, OXR1, IL13RA1, ZNF626, FAM120AOS, PARP3, ADAM19, AKR1B1, ANKS6, HOXA3, OLFML3, RBFOX2, PRTFDC1, RNASEL, SPINK13, CCDC82, POLR2A, ADAMTS3, HUNK, NHSL3, BEX4, EPG5, HMGCLL1, ARHGAP23, HDAC9, PGBD5, SLC43A3, PTGR3, SLC20A1, SLC2A3, GPR63, IFTAP, ANKRD44, F3, PGR, COL6A2, ST6GALNAC5, EPAS1, SERTAD4, ATM, RERG, CLIC2, FGF13, EPHA6, DUSP3, SCN2B, WLS, FRMD6, NELFCD, TGFBR3, CDKN2A, PITPNC1, WASL, CNPY1, RAB39B, TUB, MRGPRF, RAB23, BEX1, CREB3L1, CLIP4, ZNF718, DDX10, SLC12A5, ARSK, ZNF667, NEK9, TNK2, SLC15A4, ARMCX6, CTSC, MLLT3, FYN, CDH11, IL1A, CCDC66, PCDHB5, DYRK4, MAP7, CYRIA, COG1, TDRD1, CMKLR2, DTNA, GABRA3, FMN2, EDN1, MAPK8, COLGALT2, SOX2, HERC5, GLCCI1, ZBTB47, IFIT1, HIPK1, PHLDB2, CNN3, BUB1, HEATR6, ACTG2, MOB3B, TTC28, ZNF280B, USP2, GRTP1, LRP12, PTPN14, PRRT3, MFAP5, TNFSF9, GPR27, EYA4, HDAC4, RRAGD, SEMA3E, DDX60L, DDIT4, S100A6, PARVB, CSPG4, IL1R1, ICAM1, SLC7A7, MON1B, KLF2, NEURL1B, BST2, DSEL, PGLYRP1, MPPED2, ABCC4, SP100, FOXP1, LYPD1, CAPRIN2, TASOR, CDC7, LTBP3, SUN3, SPDL1, ADGRV1, C1R, NOG, HSPB6, IL31RA, ZNF467, CSNK2A2, MDM2, CLIP3, HEY2, CKB, FLT3LG, RILPL1, DOCK4, FHL2, ORC5, MCTP2, GNAI1, ATP2C2, AHSG, DIPK1B, SHISA2, ZG16B, NKX2-1, VIM, SLC15A2, GRHL2, ST6GALNAC2, DET1, USP53, BOLA1, S100A9, KATNB1, ADM, SPIRE2, PAK2, NRG1, TRPS1, NLRP3, SENP8, KLHL35, ARHGEF5, LZTS3, WT1, AGR2, CEP162, TMEM45B, DENND2A, ELP5, LDAH, GADD45A, B3GALNT1, ENPEP, CD59, SSR3, ZNF827, PDLIM5, CA12, S100A11, FAM174A, TMEM150C, CSAD, C1RL, SV2A, REPS2, FRK, PLRG1, TXNRD2, IL1B, SPAG16, SPTLC1, GAS7, MALRD1, UBB, ZNF677, IRAK3, PTPRN2, SHTN1, KLHL36, CCDC169, NRCAM, TCEAL2, GJA1, EHD2, TGFB2, SH3PXD2A, YAP1, CAVIN2, PMEPA1, SYT16, KLF9, MYO1D, HOXD4, IFITM10, PYGL, DOCK2, SIM2, WHRN, DNAAF11, PAX8, SERINC5, DGLUCY, CUL5, BICC1, GABRB3, IGSF1, NF2, ITGA6, BCAS3, LAMC2, DAPK1, MEF2C, PCYOX1L, COCH, CALCR, FAM124A, SIRT4, OPTN, BAG2, PPP1R14A, RAMP3, TNIK, ERMP1, FHL1, ANO7, SMARCD2, RIN2, PACS2, GDF15, SLC35G1, MMP1, EPHA2, TSC22D3, SLC20A2, MAN1C1, DOCK9, CAMK2N1, SERPINE1, CLSTN2, AFAP1L2, DCSTAMP, FCGRT, CAMKMT, ARAP3, JADE1, IGSF3, BST1, SPATA13, SHISAL2A, TRIQK, PCDH8, VGLL3, RGS12, BAG3, PLCB4, NFIL3, FAT1, WNT5B, CTSZ, GALNT3, CASP4, NBPF8, IFI16, GNGT1, DDN, CDH26, PRR15, ANO4, CDS1, SPINK6, ZNF214, FRAS1, SLC38A10, IMPA2, GARIN5A, NCAM2, NIT2, TMPRSS3, PLAC8, ZNF532, CA2, MID2, FBN1, EZR, IRF6, SLC38A5, FKBP10, ITGA2, TTC5, RET, SLC2A6, KCND1, MIER2, ADD2, DACT1, TRIM58, APCDD1L, TAFA5, HLA-DQB1, MTHFD1, TNRC18, LETM2, VAT1L, ZFP37, PADI2, PLEKHG4B, LDHB, CADM1, LINGO2, ASPHD2, ATOSA, NOL4L, S100A14, ACTN1, OVOL1, ASGR1, IRS1, COL5A1, ZKSCAN1, TMED6, AK5, FUOM, RDH10, GPD1L, TET3, SYNPO2, MCM9, KLHL29, CST6, ARPIN, CRYBG3, NAP1L3, TMEM120A, ZNF569, NRK, ZSCAN30, TRIM16, FGF5, JADE2, TIMP3, CPNE8, MSLN, PTPN4, RASGRP1, NCKAP5, TRO, MSMB, PLEKHO1, VMP1, QRFPR, CCM2, FABP5, ACKR3, PDK3, GPAT2, BCL2A1, CMTM7, TBC1D32, IRX4, PLIN2, DEPTOR, SACK1B, GNG4, SIGMAR1, DDB2, GPX7, SLC16A1, PRR5L, TMT1A, PINLYP, DTD1, FZD3, ZNF292, RGS17, PRKCA, GPR161, LRATD1, SULF1, KATNAL2, NHERF1, SAP18, MLPH, ZFYVE21, WNK4, TBL1X, HOXD13, SLC16A6, PXDC1, MYO7B, DDX43, SMTNL2, CCN6, PYGO1, TTL, EEF1AKMT1, RPS6KA2, CHORDC1, PLXDC2, PRMT6, BRI3BP, ANKDD1A, CABLES1, ZDHHC20, MAN1A1, SMIM5, GBX2, TCFL5, BRWD3, TMTC2, PNKD, ADRB2, FAT4, BHLHA15, SH3GLB2, DLL3, PDPN, LOX, PIK3R3, DMAC2L, RUNX3, CNKSR2, TPM2, CFAP410, GPR3, COL4A2, FMNL2, MB, HOXB8, PSMD7, SPARC, EPB41L1, DEPDC1, PEAR1, ATP2A3, ARMH1, NR4A2, FN1, MFSD6, BGN, CFL2, PLAT, LAT2, CHST15, BAIAP2L2, ANKRD33B, LONRF2, GEMIN8, ZNHIT6, EEIG1, ZSWIM7, CAVIN3, THRB, KLHL42, PPM1H, LPL, OBSL1, PCSK5, FAM13A, HTR7, IGF2BP2, VEPH1, DSCAM, ZCWPW2, ZNF605, FPR1, SUSD5, TAGLN, ECI2, TGOLN2, GABARAPL1, PRKAA2, ATP9A, FAXC, TP53INP1, SMIM10, NOS3, FLG, PRKD1, TMX3, GATM, ETV5, CTH, KCNQ5, SLC6A6, ZBTB46, PCDHB8, C1orf226, C7orf57, TLR3, PRSS8, TCEAL9, CASZ1, NIPAL2, NKAIN1, GBP1, NUDT7, MAP3K1, SRGN, ARL10, NTAQ1, LY96, DCTN2, NXF3, EMP1, PITPNM2, INPP4B, RGS14, TMEM98, NMD3, SLC6A14, S100P, SCIN, NKTR, ALX1, EGFR, ECM1, EPDR1, RAC2, ST8SIA4, ADAMTS19, ESPN, LYPD3, APBB1, S1PR1, G6PD, IKBKB, NRP1, CDC42EP3, PTPRM, IL17RE, PDCD10, TMEM255A, MVB12B, DNAJC18, PSMB8, APOL1, NRIP3, RIBC1, CCDC63, RBPMS, KCNQ1, SMAD4, STEAP1, H2BC21, TMPRSS5, DYNC2I2, NR0B1, KLHL25, DNAJB4, TENM2, GOSR2, AKR1E2, APAF1, SORCS1, DDAH1, COTL1, SLC25A43, AP1S1, PANK1, SEPTIN10, ARFGEF3, GPR176, GLI2, PRICKLE2, MERTK, C2orf68, MCF2L, CHD6, PPM1D, ATP6V0A4, THBD, TMEM200A, SLC22A5, KRT80, ARMCX4, BCAT1, GNA15, ACTC1, BDH1, NCOA1, ACTN2, PKN2, AK7, TRIM71, GABBR2, CSPG5, FIBCD1, TCF15, SLC26A2, ATG10, VAV3, SLC9A7, SHISAL1, SNAP91, P3H2, MIER1, FGF2, KCNJ3, RNMT, ST3GAL1, HNRNPU, SLC16A9, NECTIN4, ZFHX4, C1QTNF2, GPX1, PATJ, CD40, MARVELD2, PDE4D, HMGN5, APOL6, GLMP, PTPRG, DZIP1, RGS7, CD44, YME1L1, LIMA1, ZNF655, ERO1B, TRAM1L1, HOOK3, PCDHB2, PPIC, CNTNAP1, AREG, EIF4E3, PRLR, BMP7, HLA-C, ACSL4, RNF43, SLC12A6, KIF1A, STAT6, LIX1L, KIF5C, SESN1, IL17D, PDP1, TPD52L1, TRPM7, SLC6A13, RAB3D, SOX1, SMIM22, HYCC1, TRA2A, CXADR, SLC35A3, ZDHHC2, MYL9, SYMPK, ITPRIPL2, IBSP, ELAVL1, SMIM14, MAJIN, ZMYM2, SCD, SPDEF, DAW1, RNASE4, MBP, WNK3, IQSEC3, RAB3B, HLA-G, SULT1A1, TGM2, TBX18, H2AC6, ADAMTS5, PLAAT1, ANKRD9, PAPPA, RHBDD2, GASK1B, SRPK2, TUBB6, NPY1R, ATMIN, FBXO22, CREB3L4, MATR3, TAF1D, NCEH1, DPH5, RCN1, TMPRSS4, PLCXD2, BTF3, CEP15, HPSE, SIGLEC15, ATAD2B, ENPP1, HSD17B1, IQCK, QDPR, ARHGEF28, MREG, ANXA1, FAM135A, DUS4L, MARVELD3, GLG1, PARD6B, SAT2, LPCAT2, HSPB1, GLIPR1, INPP1, PCDHB6, RUNX2, SLFN12, KALRN, SH3GL3, SIAE, FBLN7, ANPEP, THNSL1, TFAP2C, ZNRF1, ARL3, DNAJC15, TH, EVC, SREBF1, TRIO, UBE2J1, SDHAF3, PM20D2, PCDH10, SPRED1, ZEB1, ZBTB18, PPARGC1A, SPINK5, MTAP, SOX30, TDRKH, SERPINB2, LRCH2, PDE10A, RPS6KB1, TTBK2, DTX4, DNALI1, UBE2QL1, CAPN9, ADAMTS1, FEZ1, PSAT1, LIN7A, IL7R, IDI2, ADAMTS6, SYCP1, RASIP1, COL12A1, P3H3, IFT22, CNOT6L, MAP2, PPP1R18, MICU3, CHST13, HNMT, ANK3, FGFR1, STARD10, GYG2, AR, RADX, EVC2, TARP, PPP4R4, CRACDL, KRAS, TINCR, ENAH, MSRB3, GRHL1, PDIA2, ICA1, PLXND1, CACNG4, COMT, EPB41L2, SLC16A5, NSUN6, PSPC1, NEDD4L, DUSP4, CSTPP1, NR5A2, SLC35G2, MBNL3, SDK2, EXTL2, PEG10, BTN2A2, RDH12, ARHGAP29, TMEM108, FZD2, KRT19, MXD1, MAP3K14, CRISPLD1, PHLDA3, PRDM13, RLN2, ADCY7, CSRNP3, RAB20, SPX, CLMP, UBASH3B, TUT4, PNPLA3, GSDMD, IPO5, CEP128, TFR2, REG4, RANGRF, SLC4A4, NCALD, OLR1, RB1, HRH1, FBXO43, TM7SF2, ADORA2B, POFUT3, PRAME, MGP, SLC2A12, CRYBA2, NAV3, UPP1, GREB1, DEPP1, RBM47, CABLES2, TCF7L2, ERVMER34-1, PPL, DCHS1, SERPINB9, CCN2, PLAU, MME, BTG3, KIT, RAB11FIP4, PDE1C, PPP1R14C, PRR18, SSBP2, ASTN2, KCNS3, NMNAT2, ANTXR1, FXYD3, CERS2, COL13A1, S100A2, CARD14, CLU, MRPL30, STARD4, MCAM, ISL1, PREX1, TJP3, MX2, PTN, GAN, LRRN4, SLCO3A1, STEAP1B, LYPD6B, EDNRB, PHYHD1, TBC1D16, SYNE1, RHOF, BLVRA, EVL, ZNF578, HEG1, TMC8, CAPS, ESR1, SOAT1, CPVL, STX6, CCNYL1, RPL31, DMKN, EXD3, KDSR, ZDHHC13, PGM1, RGS2, IGDCC3, PNMA3, SLC44A1, SIM1, CHD2, DRC9, ADAMTSL1, TMC7, TRPC4, TMEM154, IL6, KCTD12, MSN, SLFN13, AGPS, AJUBA, ZNF22, AKAP12, UCHL1, ABCF2, RFX2, EMP2, HSPA13, MR1, HES1, FJX1, ZNF441, EGFLAM, POLM, MXRA7, ATPAF1, CAPG, KLF4, NOTCH3, CALD1, TSPAN18, MAML3, TMEM165, TEAD1, GOLIM4, PDLIM3, HKDC1, LDHC, OGFRL1, FAM43B, FOXG1, VAV1, NMT2, SLC2A10, PRR15L, GDA, CLDN1, GAMT, DCPH1, SLC25A15, OPN3, IL1R2, BTN3A2, APOBEC3C, CRLF1, MSRB2, ABAT, GLRB, FGF1, PKP4, PHF21B, ENTPD2, CCDC93, HMCN1, GNG11, TMTC1, SLCO2A1, FOSL1, CCDC80, SHANK2, SATB1, CAPN2, SLITRK5, CCDC181, ZNF415, IGF2BP1, TCIRG1, PRR36, POF1B, TRIM37, PTX3, PPP2R2C, CRABP2, PDE8A, ABCC3, STK31, TGFBR1, IRX2, BIN1, SLMAP, GNGT2, ZNF117, CLDN7, ZNF641, HSD17B11, C1S, DOCK8, GPR160, MT1E, NAP1L5, SLC6A15, DST, DAPK2, SPHK1, CALHM5, EPB41L4B, INA, DSE, PLEKHF2, NDN, PRPF40B, EPB41L3, CD274, ACTR3, ZIC1, FSTL1, PROM2, ADM2, CCDC88A, PTGR2, SPRY2, MBD5, TXNIP, FLNC, FOXL2, CACNA2D1, SLC24A3, DDX60, ACADM, CATSPERE, CBX2, TNFRSF21, PLCB2, VLDLR, LAMA4, FKBP15, SNAPC1, SYNE4, SMIM8, PHACTR1, BCL2L10, GKN1, FAM149B1, DEPDC7, INTU, YPEL3, SNX20, CCN5, PABPC4L, AOPEP, ZNF439, IGFBP1, IGF2BP3, TRIB3, TFPI2, ARHGAP28, KLF14, SPINT2, LPCAT1, ZNF471, NCOA3, ARID5B, DOP1B, C1orf87, EPN3, LOC728392, ARRDC3, CRYL1, PARP11

Column: DataSheet_1.xlsx-DEGs_in_GSE24460-Gene_symbol
Genes (837): ATXN1, TUBB6, PDLIM4, ENPP1, IGF2BP3, NMNAT2, ENO2, SLC6A14, MYRF, FADS3, SAMD4A, GAN, HEY2, FHL2, ZNF551, LAMC1, SH3BP5, GSN, H2BC21, ACAT1, ENOSF1, IGFBP5, RAC3, MYLK, NAP1L2, BTN3A2, LPCAT1, PEX7, UGT8, LOX, RET, THOC7, PSMC2, SYT1, SESN1, MYL9, L1CAM, WWP1, ABCA12, FOXG1, TMEM255A, IL7R, ZNF652, OPTN, HES1, CDC50B, OSR2, CALU, PRNP, CD24, HMGCS1, BCL11A, IDS, COL21A1, CDS1, DDX10, UGT2B15, PSMD6, FBN1, NRTN, IL13RA1, RAB3B, DUSP1, TBX2, GADD45A, ZNF394, PSD3, PRCP, ZNF83, ARMCX2, TGFB1I1, CPEB1, PSG9, CCR10, DUSP4, DNAJB4, SLC39A14, SPTLC1, MSMB, ZCCHC2, SERPING1, GAMT, RAI14, NME4, VCPKMT, MTSS1, MT1H, S100P, CADM1, TGFBR3, JAK2, P3H1, GSTZ1, SEPHS1, HIPK1, BSPRY, ZNF395, H2AC6, HSPB2, CLIP4, MLPH, ABAT, PEX11A, MTMR1, ALDH1A3, FZD1, COTL1, CCND1, IGSF1, MREG, ITGA5, MEPCE, ADGRE1, LMCD1, GABARAPL1, ME3, TNNC1, TUBB2A, EMP3, MCM9, ESR1, BMP7, ADM, ADAT1, GNA14, ISOC1, GPX1, ACTN1, AXL, LANCL1, DUS4L, MPRIP, CCN1, TRAF3IP2, CMC2, AREG, ASAH1, PFDN4, IFI27, BEX1, ZNF91, SEPTIN6, CDA, TFAP2C, KLF4, ACKR3, RBM47, FYN, TPM2, MAP7D1, DPYSL3, ZNF253, TGFBI, MB, LAMB1, MYO5C, CRABP1, ITGA3, MEIS1, ICAM2, CPVL, C1R, NQO1, SLC16A1, GGCT, KISS1, PEX11B, RBM8A, MUC5B, BICRAL, TFPI, NOL8, SYNGR1, TRIO, DDIT4, PDLIM7, CLDN3, RMDN1, SYPL1, CRYAB, PBX1, TM4SF1, CENPN, SH3GL3, DDX43, CLIC4, OSBPL3, RAP1GAP2, AGPS, ALAS1, AGR2, RRAS, BMP5, PDPN, PYGL, ARL2, PCLO, TACSTD2, SIAH2, EEIG1, IGFBP6, SERPINE1, MAP7, WNT5A, DENND2A, TUBD1, CAPN7, MID2, SF3A2, EMP2, EPM2AIP1, BRWD1, DDB2, SLC12A2, TMEM268, SC5D, SIDT1, SCO2, NRIP3, UBB, ALDH2, GNA13, SEMA3D, CHST15, NR3C1, CHST2, ERBB3, CAVIN3, ELF1, SSBP2, SLC39A6, MAN1A1, PIK3R3, EIF5A, GRHL2, EGR3, CCN2, UCHL1, ETV5, RPP25, POLM, PTGER1, HLA-F, JUN, STC1, DEPP1, SH3BGRL3, SYNGR3, PEG10, MFAP2, CBFA2T3, NELFCD, OSGIN2, ARMCX5, PPP1R3D, COBLL1, AK1, CALD1, TPST1, RCN1, ANXA9, FZD3, AKR1C1, MMP1, SOCS2, PHF11, UQCC1, STT3A, ATP8B1, DLGAP4, IPO7, DZIP1, SMARCA1, EPHB2, RLN2, TIMM13, TCEAL1, SLC27A3, RCN3, IFI16, PXDC1, SH3YL1, ORC5, PLS3, TMEM134, PRSS23, GALNT3, CLDN7, GEM, CEACAM5, DCTD, PDS5A, ITM2A, SLC43A3, MRC2, CREBZF, CRLF3, SERPINB7, FXYD3, CAPN9, SIGMAR1, OGFRL1, CCNE2, CTPS2, SELENBP1, OCLN, BIN1, PLIN2, NMU, EIF4EBP1, CADPS2, NCBP1, SIPA1, PER2, RNASE4, BCAT1, AKAP9, CDKN1B, H4C8, GJC1, CLGN, HMOX2, TAGLN, STXBP6, RRP7A, BUB3, ADISSP, AMIGO2, GPD2, NRG1, MLLT11, PCOLCE2, ATMIN, PGM1, MLYCD, FLNC, BCAS1, CD70, FSD1, GALNT2, H2BC5, MSLN, INSIG1, ADD3, XBP1, GLIPR1, PTX3, FSCN1, REC8, IL32, GALE, TSPAN1, TRAPPC6A, LXN, EPCAM, GLUL, SOX4, ELF3, TWIST1, HLA-B, EZR, SEC23B, SOX3, CDH1, TASOR, S100A14, GJA1, PDGFC, KCTD3, PSAT1, PRAME, ABCB1, RPS6KB1, VARS1, CXCL12, TPBG, LARP6, SNUPN, ARG2, P3H2, AKR1B1, LOC728392, RBM23, DHRS2, FABP5, LRRC15, SEC14L1, ABHD5, VCL, CST6, GDF15, ADGRE5, NREP, ARHGDIB, PIK3CD, PRR15L, PGR, F3, PLOD1, PLAGL1, STAG3, EPB41L2, RASGRP1, ZNF3, ZNF443, GATA3, TGFB1, NRCAM, PAAF1, MAFF, BCAS3, CPNE3, CD320, SEMA3C, TFF1, GSTP1, ANXA6, BDNF, HMGB3, MUC1, CISD1, ACSL1, ICAM1, IL11RA, GDPD5, TUT4, MANSC1, SERPINE2, CDC42EP3, FGFR1, MT2A, ZNF750, CXADR, SYTL2, FAM120A, LPL, FLVCR2, AHSG, LYPD3, CA2, PLAT, KRT19, MYB, UAP1, KLF6, IRX5, TPD52L1, ANXA4, RAMP3, CYBRD1, SLC35G2, PROCR, CCDC85B, CDKN2A, ALDH6A1, H2BC12L, ZBTB18, LYRM1, AP1S2, DNAJC15, H1-2, EHD2, EPHA2, PDCD10, VIM, EGFR, ID2, PGCKA1, GPR161, ARB2A, TSPAN4, SCUBE2, LUM, BTG3, SERTAD2, PPIC, H2BC9, MON2, NEBL, WDR11, PLTP, MCAM, SYCP1, CCDC170, PRSS21, GATAD1, COCH, SERINC5, SLC12A8, GSDME, ZNF268, FN1, GNAI1, KLF9, OLFM1, FGFR4, SLC24A3, NCOA3, DEGS1, FDFT1, DNM1, HOXA10, HEG1, LGALS1, PPP2R5A, TACC2, RBPMS, COBL, NEFH, FBN2, CELSR2, ZBTB6, LIMA1, NES, MTAP, NDN, PRKAG2, GREB1, TMF1, MSN, UBE2S, UPP1, TRIM33, ULK1, ATAD2B, CFD, FBP1, SNCA, GNA15, B2M, PRSS8, STEAP1, FOSL1, TAF11, IGF1R, TEAD4, H2BC12, ANXA1, TSPAN5, CLIP3, CNN3, WLS, PSG6, ANPEP, SUCLG2, GPATCH2, SGCE, FKBP1B, THOC6, DBN1, TP53I3, ESRP1, PSG4, NR2F2, RFTN1, DHCR7, RBFOX2, CALCR, DENND2D, GPC3, DLC1, PNPLA6, DKK3, HLA-C, COL4A1, SLC19A2, MPZL2, HMGA2, HSPA13, SYBU, STC2, PHGDH, TSPO, CAVIN1, COMMD10, ABCG1, CBLB, FOXA1, STEAP1B, CLDN4, ADAM19, PPM1D, TOB1, SRPX, THBS3, SOWAHC, RBM48, FSTL1, LGALS3BP, BST2, SLC2A10, GFRA1, TIE1, TGM2, NT5E, RMND1, LLGL2, HEATR6, CHN1, TAP1, PDK3, MT1E, KYNU, GABARAPL2, REXO2, CRIP1, TRMT2B, IL6ST, MT1X, POLI, TMCC1, EXTL2, CBLL1, TLK2, ERBB4, LDAH, RGS2, ARHGAP29, HBQ1, EML1, ADA, FLOT1, ST6GALNAC2, CASD1, SEPTIN10, LARGE1, RAB25, NRGN, SLC16A6, OXTR, PSMD7, INA, RHOC, AKAP12, ZFYVE21, PSMD12, SMPDL3A, MAD1L1, RNASET2, S100A2, APH1A, EVL, ZNF140, DRC9, NET1, FZD5, ADGRL2, SMCO4, SLC6A15, MTUS1, IDH1, RECK, TRIB3, FXYD5, UGDH, OSBPL10, CTSZ, COL6A2, TYW2, FAM216A, ZNF24, CERS2, BIRC5, APOBEC3G, HNMT, CD44, SLC2A3, ZNF165, PLAC8, PXDN, CD40, ZNF22, NMD3, SQLE, TTC39A, LAMTOR5, SCAF11, ELAPOR1, UBE2L6, MGP, GPR87, TFF3, GSE1, MT1HL1, CA12, ALG13, PHF2, ANK3, PDZK1, WDR13, CHRDL1, WWOX, FZD2, SCD, ECM1, EFEMP2, GNG11, TBC1D30, CKAP4, TCEAL9, PSMB9, CEP15, DNAJC12, MMD, PLAU, PTN, LHFPL6, SPARC, SLC27A6, GLT8D2, TMEM168, MYL6B, GPD1L, FOXD1, CDC20, CARD10, PRELID3B, GPX3, HLA-DMA, BGN, JADE2, LSM5, TENM3, RAC2, PLAUR, MAFB, NPY1R, IRS2, TPTE, VAV3, CILK1, TRIP10, IGFBP3, PIK3R1, COL4A2, FJX1, KRT7, DIPK1A, FERMT2, GOLGA1, APOE, NIT2, DECR1, CAPG, SULF1, IMPA2, ZYX, IGF2BP2, BRIP1, QDPR, MPPED2, CYP1B1, BCAS2, CAMK2N1, ZIC1, KHDRBS3, PKIG, FAM171A1, PSMB8, CD55, MSX2, HMGA1, ITM2C, FHL1, NRIP1, SDC2, FOS, ISYNA1, LYRM4, CBR3, PAX8, ASAP2, CYB561, ULK2, RB1, GDPD3, DRAM1, IL18, EXT1, CTSD, HSD17B1, AKT3, RUBCNL, HBP1, GALNT14, HSPB8, H2AC8, COL6A1, TCEAL4, FOXO3, TRIM58, ERMP1, RHOBTB3, APPBP2, KLF2, ERI2, H2AJ, BAG2, RASIP1, GNAL, HBEGF, CEACAM6, CDH2, TACC1, ANKRD1, LONP1, COL1A1, HCFC1R1, SHTN1, LOXL2, EMP1, CLU, B3GALNT1, SETDB1, NR4A2, DGAT1, RABAC1, PPM1H, NUAK1, RAB31, DNAJC6, TFPI2, CSRP2, ARAP3, PTPRG, LDHB, ZFP36L2, ZNF764, PINK1, PERP, AGA, MXRA7, ID4, RFWD3, IRS1, ADCY1, PAIP1
